Paper: PMC13633244
Source: Rummagene, which extracts columns of genes from supplementary tables. Genes are given as human symbols even where the study used another organism, and not in the table's order.

Column: 12276_2026_1826_MOESM12_ESM.xlsx-Alpha-gene_name
Genes (846): PIGT GSTA4 MOB1B SOD2 FLNB TMEM178B ADCY1 BEX1 BSCL2 ERG28 SPC25 EZR CEP126 ROBO2 HSPA1A PAPPA2 CALY RPSA ARRDC4 YIPF2 SMARCA2 CNIH3 COTL1 SSX2IP BLOC1S6 SMOC1 SCGB2A1 SLC7A8 ATP5F1B CAMK2G RIMBP2 RPS2 TOMM6 ZDHHC14 PSME2 ACAT2 PCBP1 JUND SH3RF1 LIMA1 PDXDC1 HIGD1A PDK3 GAA BEX3 HSD17B12 NDUFC1 RACK1 ATP1A1 RAB27A KCNMA1 MAOA CTSD MIMS2 HSP90B1 CFC1 STC2 MORC4 GNAI1 ATP5F1D ELP4 HPN H2AJ NRP1 PGAP6 FNIP2 C1orf122 NOMO3 CAPZB EIF4A2 FXYD3 LAMP2 EGFL7 FCGRT SEZ6L2 PEG10 SNU13 WNT4 MAPRE1 SLC7A14 NDUFB9 SEMA3E PDHA1 LSS HLA-B VKORC1 VEGFA MDH2 SEMA5A HSPA8 KCTD12 CALM1 ATP2A2 PPP1R1A DHCR7 ADORA2A KIF13A RPL36A FGFR1 ELF3 NUCB2 DBI CDH1 SLC50A1 KCNK17 FFAR1 SSR4 CCT4 GCNT1 SSTR2 VWA5B2 PPIB REEP4 INSR SCGN TUBA1B SYNDIG1 SDF2L1 PFN1 NFKBIA KIAA1217 PLPP5 TMEM176A BUD23 C19orf53 ATP6V0B LDLRAP1 COX6C PCBP2 PCSK2 VDR MBD4 WFS1 HLA-A PTMS VWA1 KCNIP1 QDPR TMEM59 SERPINI1 PKM TTC8 TMED3 HLA-E RNASE4 JUN TENT5C GLUL PSME1 SPTSSB RFX6 TMSB4X PLIN2 TMEM258 UCP2 TGM2 PAX6 IDI1 HLA-C IL1R1 GHITM SIPA1L3 PALLD EMC7 GADD45G MPC2 CDC42 PTPRT LASP1 H3-3B MTMR7 SNRPB TSPAN2 GDA ZFP36 NDUFB8 RPS7 CHGA PRXL2A ELAPOR1 ATP6AP1 RPL7A TUBA1C SMIM24 KCNC4 CES3 NFKBIZ ACTN1 HSP90AB1 PFN2 MAFB ACTB MMP16 IMMP1L RGS4 JTB YWHAQ ANG DUSP5 NDUFB2 KLF6 BTBD3 SLC25A5 RHOA FABP5 SNRPG CALM3 HS6ST3 UQCRQ C12orf75 CHID1 GRSF1 ATP5IF1 TM4SF1 FDPS AGFG1 TM4SF4 BACE1 PDZK1 MYO10 ITM2B KIF5B SCP2 GGA2 CNR2 GNS EMC10 CLIC1 PPP2CB PTP4A3 NAA38 TNFSF10 ASAH1 COX6A1 SLC40A1 ARSA LTBP3 LAMA5 MAN2A1 USH1C POPDC3 TBC1D30 GPC6 TSPAN7 EMC1 TPM4 IL6R MANF SMARCA1 MYH10 AK2 FAM222A MDK ITPR1 LBH TNFRSF21 CAMK2N1 ERP29 KCNK16 RPS16 PCP4 GC PLEKHB2 DUSP1 NISCH ITFG1 HPS1 RAD54L2 SACS DPP4 RPL27 COXFA4L3 LCLAT1 TUSC3 PSAP HOOK1 RAB1A TP53I13 CD151 CAPZA1 ASXL3 CRH TPPP3 NPC1L1 SH3BGRL3 CKMT1B FZD3 PLP2 MUC13 WBP11 UBB SIL1 ACVR1C APOH MZT2B PPP2R1A HSPB1 OS9 HINT1 STT3B CCDC86 RAB11FIP1 ETFDH SSR1 ELL2 WDR83OS NAA20 ID4 CACNA1A SAT1 HEXA NEURL1 RNASEK SMCO4 FBXW11 PRDX3 MCOLN3 SQLE RPL30 YWHAB SGPL1 VIL1 GNPTG CIAO2B SURF4 PGRMC2 OAZ1 CMTM6 IGFBP7 SUMF2 CTSZ GLS TUBB ATP13A3 LPP NICOL1 C2CD4B CSGALNACT1 SLC38A4 RCAN2 TUBA4A TOX3 IGFBP2 KCND3 AP1S2 GLB1 KIF12 SPINT2 NDUFA7 LRP11 SERF2 ENO1 QSOX1 ATXN2 CMTM7 ASS1 RPL12 PSMB1 LRRFIP1 SDC2 PPIA RRBP1 AHCYL1 SQOR APLP1 ATP5PF ASPH ACP1 GCG CPNE3 CP TXNDC11 CERCAM PTPRS GRAMD4 PPM1K VPS41 ACTG1 RAP1GAP2 MLLT11 LRATD1 TMED4 RBM47 EIF4EBP1 ATP5MF NME7 SPINK1 SNX22 ALPK3 HSD17B14 GCH1 GNG5 GAPDH PLOD3 IGF1R CACNB2 CST3 BTG2 MYDGF PPP1R15A RHOB CDH10 CERK ACADVL STMN2 INHBA FKBP2 FEV FNDC3A TMEM260 PAPSS2 CALR RPL41 PTP4A1 PYROXD2 SERPINE2 DZIP3 SCAMP1 SLC25A53 TMEM54 ARPC3 ARHGEF12 SLC22A17 FKBP11 TBC1D9 OST4 DIP2C MIA2 VDAC1 SORBS1 PDCD4 SERPINA10 CNIH2 TMED10 EEF1B2 SPCS1 EIF5A ZNF562 PEMT ANK2 UBA52 TMEM106C S100A10 ARPC1B ATP5MK MRFAP1 EDIL3 CTSB HDLBP SEM1 COX8A BACC1 ANXA2 WSB1 NNMT KLHL42 REC8 NOPCHAP1 CNPY2 ERGIC3 MBOAT2 HSPD1 LIMCH1 ARF3 ESYT1 PDLIM1 MLIP TMEM164 ATP5MC3 ZNF331 ADGRG2 CIB1 CRELD2 PLCE1 SCG5 PLCXD3 PABPC1 COX7A2 RPLP1 MAN1A1 TMED8 ATP5MG FAM3B ADGRG1 RPL13A B2M PRPS1 NPC2 TJP2 BTG1 MAGED2 REG1A RPS6KA3 DPP6 MAMLD1 JUNB BSG APH1B CUTA KCNMB2 PRXL2C CRYBA2 CTSA VGF PRDX5 ABLIM1 RAB11A LMCD1 RBX1 CD74 PRDX2 RABAC1 KRTCAP2 MZT2A PRDX4 SLC37A4 NR4A1 CKMT1A FADS2 KCNJ2 A1CF HS3ST3B1 TXNIP GPX3 SLC29A1 CHMP2A EGR1 CLDN7 HMGB3 PHKG1 COX6B1 EPCAM CD46 EEF2 LAMP1 DAPK2 RPL38 CD99L2 P2RX4 NUCKS1 SH3GL2 NUCB1 MARCKS RPS18 KLHL41 MBOAT7 PRSS2 CAPNS1 HIGD2A CYSTM1 FSTL5 SGCB SLC38A10 PTPRN PLK2 CLU FXYD5 FDFT1 FAM241A RAB29 RPL11 SEZ6L CD59 RAN PGAM1 NDRG1 NUPR2 FOS RPS19 ANXA4 NENF MYL6 ATRAID CHGB KCNH6 ALDH1A1 ATP5MC2 HIPK2 BCAT2 PEBP1 VDAC3 GSTA1 SEC22B EI24 CPLX2 CHST9 PSMB6 IFIH1 LRRC75A NHERF1 ENPP1 RPL18A ATP1B1 TRMT112 FAU HLA-DQA1 NOL4 TMBIM1 GPR119 CDC42EP3 TAPBP PARVB SPOCK3 CNNM1 CFC1B PTMA ROMO1 SLC25A39 DNPH1 NDUFB11 TMEM176B ZNF618 GNG2 TMEM236 GPX4 ATP1B3 F10 KCNJ6 CHKA PLIN3 OCRL INSIG1 CD82 TMEM45B CHCHD2 RPL3 TECR ATP6AP2 LMNA ITGB1 RAP2B IRX2 TLCD4 LTAP1 MBOAT4 SYT5 RPL8 IFI30 C2CD4A SLC25A1 COA3 SRPRA FADS1 PSMB4 PHACTR2 ATP2B4 CD164 MTRFR LOXL4 NEDD9 CD36 ITGB8 RAB3GAP2 HTATSF1 CNTN4 TMEM60 GPAA1 SLC30A8 TPM3 P4HTM TRNP1 ARX FAM107B TMEM256 SSR2 STAT4 CFL1 P4HA2 G6PC2 TENT5A PLPPR1 DEPP1 DDX21 NBL1 MIF PLPPR4 NBDY NOMO2 SLC29A4 GNG4 CBX6 NME1-NME2 LAPTM4B CYB5R3 SEPTIN9 TMSB10 CSDE1 ATP5F1E MAGED1 PDK4 SENP7 AGT ENSA KIAA1328 COX17 FRRS1L NPNT PGR NEDD4 IMPA2 SLC4A10 ETV5 ABHD12 BCAP31 ENPP2 CD44 ABTB3 ABHD15 GRK3 PTPRN2 TMBIM6 RPS24 CITED2 RAB3B SNRPN TMEM14A ANXA11 CRIP2 RPS17 EIF4H NT5DC3 YBX1 PDIA3 TMEM179B ARCN1 IVNS1ABP NPTN SELENOF ADGRG5 PCDH17 GRIA3 SERPINA1 STXBP1 SLC3A2 BNIP3 FTL PRSS3 EEF1A2 TIMP1 NME2 TPP1 YIPF6 HMGN2 ACLY CTNNA1 PTGER3 ECH1 TMEM147 SCARB1 NME4 PAM FAM110B KDELR1 ARHGAP1 TRAK1 NPM1 PPP2R2B SCG2 STMN1 LDHA AMACR RPS15 C6orf62 ATP6V0E2 TPD52 LRPAP1 PDIA6 TUBB4B COX7C DPM3 ANAPC11 NR4A3 CD99 PFKP NDUFB4 VPS37A OGT SLC7A2 CPNE8 RPLP0 TPI1 WIPF3 CD81 FUCA2 PPT1 SLC39A1 NHSL1 H1-10 SYNGR4 UQCRB ELOVL5 CD63 FXYD6 G6PC3 PARM1 KCNA5 RIN2 ANXA7 VSTM2L LAMB1 ITPK1 GRN ABCB1 PDE3B PLD3 IFIT1 SPATS2L SAMD5 CPE ATP5MC1 ZMPSTE24 SH3KBP1 PTK2 SCD ATP2B1 FAP KCNJ3 NAXE PCBD1 TUBA1A COL27A1 TAGLN2 MRC1 KANK1 PTGDR2 ADA2 OR6J1 TMEM9 CNTN1 TTR SLC5A1 BACE2 NDUFC2 VIM MAOB NUDC UQCR11 HGD ARL3 PHTF2 LDLR UBL5 NDUFA1 MSMO1 NDUFAF3 ARFGEF3

Column: 12276_2026_1826_MOESM12_ESM.xlsx-Beta-gene_name
Genes (1789): MAP1B TXNRD1 TOMM5 RHOXF2B RPL7 CIROZ BMP5 UQCRB RPL37 ZC3H3 TMED2 CNEP1R1 PLEKHA6 IER3 ECPAS RPLP0 ARID2 GRB10 ATXN2 SAR1B RPL18 TXN ACLY PDCD4 AKT1 UBE3C NUAK1 RPL37A ZMIZ1 SLC4A7 DNMT3A MYT1L ITM2B DCX UBA52 ID1 ABAT CDS2 AMPD2 RUFY3 FBXO45 ATP6V1B2 NEU1 CXXC5 U2SURP OPA1 CHPF SKIC3 PLCXD3 SLC4A10 ZZZ3 RPS6 GLCCI1 USP11 TNKS2 SRXN1 PRELID3B TRMT9B ATXN1L WASF2 CHP1 DST BACH1 OTUD3 CITED2 ANXA11 PSMB5 MYH14 ZRANB1 SENP5 LMBRD2 CMTM8 LIN7C RAB18 RHOBTB3 NUB1 NUCB2 MID1IP1 HSPA13 GSE1 GLG1 CNOT7 RPL26 RPS11 ATP6V1D EDARADD PRDX1 GHITM MARCKS DNAJA1 SLC30A8 TIAL1 SNX9 UBL3 WSB1 RAB15 YPEL2 CLASP2 PLCB4 HBP1 SLC17A6 HSD17B4 EMC7 FAM117A TCF4 PABPC1 ATP6AP2 TNFAIP8 C1D LSM14A MAFA RERE SLC30A7 LMO1 ENAH UGCG MEIS1 NOL3 APOOL RAI1 MYCBP2 CDC42EP3 VDAC2 SMG7 ENPP5 DPP6 C12orf75 SLC6A17 MRFAP1 CPLX2 NBEAL1 RPL5 PCBP1 FBXO33 RPL38 SCOC GCSH GREB1 TTL PCMT1 MIS18BP1 CDC50A LRRTM3 SERINC3 HNRNPC XPR1 HNRNPH1 SETX ATP11A SMAD9 SLC8A1 CRBN N4BP2L2 CCND2 RPS7 ESYT1 CCND1 RHOQ GNA13 HINT3 NKX6-1 PREPL KLF13 EIF5A2 YARS1 ARMCX3 SYT14 BTF3 P2RY1 TBC1D24 DLK1 TMX1 FTH1 RMND5A TMED4 RPS3A NCOA3 CACUL1 SLC25A24 SLC30A1 AP3B1 TPT1 SLCO5A1 MT-ND3 CALD1 SERP1 ZBTB33 SLU7 CYP51A1 PTGES3 DCP2 HAPSTR1 COTL1 DPYSL2 OSTM1 UQCC2 ATAD3C AHCTF1 ELP4 EIF3L RGS9 CHMP1B MAML3 LYSMD2 POLR1D ID2 ZBTB4 C14orf132 GPX2 PSMA1 MRPL42 TUFT1 CDC42SE2 PSMF1 CTBP1 CNTN4 PDX1 TMCC1 MMRN1 LDLRAD4 CDKN1B DGKD LDHB SLC24A2 INSM1 SC5D SLC18A2 EDN3 RCAN2 RAB12 IGF2R BAG3 ATP6V1C1 EIF1B BTBD3 CHD7 RPL35 KLHDC10 VAPA RPS18 TCP1 PGK1 EFR3A SAMD12 RPS26 CBX3 CDK5R1 REEP5 CD164 FAM3C TSHZ2 VAV2 TMED6 ESD YWHAE TAB2 INPP5F NEO1 CFAP20 LIMS1 RTN4 TSN TUBB2A OXA1L FAM47E-STBD1 MNX1 MT-CO3 TOR1AIP1 CCT8 NEFM UBE2QL1 HOPX NPTX2 ATM MECP2 STXBP5L MGAT4A UFL1 APLP2 RAP1GDS1 CAPN13 MIA2 JMY SLC1A4 ITSN2 EEF1A1 ABHD3 STAG2 WBP2 IRF2BPL GPRIN3 ALG5 ICA1 SYNE2 SRPRA SLC33A1 KCNJ11 MAP6 RNF130 PDZD2 ABLIM1 FLOT1 TPPP SHTN1 PCP4 ARHGAP44 MLEC FBXO16 KLF9 SCGN CCNB1IP1 RPL4 ATP8A1 RAPH1 FAM162A EIF4G3 RPS10 RAB21 AEBP2 ZNF280B IGFBP5 TMEM167A TPPP3 MSMO1 GCNT4 ETFDH SYT4 SUGT1 C15orf61 NCALD RPS14 ANKRD10 RNF187 CLEC2D RWDD2B G3BP1 SETBP1 RSL24D1 PAFAH1B2 HAX1 HIPK3 PDIA6 CFL2 SLC38A2 ACVR1 MKLN1 GDF15 KCNK17 RPS2 ACSL1 GDAP2 RGS2 APOL2 ERP29 TENT5C RTCB SRSF3 EIF1 LMTK2 DNAJB1 RIMKLA RBM27 ENTPD3 SLC11A2 DNAJC3 TMEM132B PEBP1 LMAN1 UNC5D LPIN1 TGM2 GALNT1 CNP CDKN1A VMP1 AGO1 RACK1 MSN CASP2 TRPM3 PPT1 NTPCR RCAN3 HIGD1A CALM2 LAMTOR3 SPP1 ZNF770 OCIAD1 MAPT APCDD1L COX7A1 CDC37L1 TMEM123 ARHGEF3 KMT2C CLGN SPCS2 IPO7 JKAMP MOSPD2 CACNA2D1 CBX5 RPS20 RIPOR1 SHISAL1 SIPA1L2 LIMCH1 VLDLR MMACHC PNMA2 CFC1 UBXN4 SRSF11 PRXL2A NISCH RPL35A IRF2BP2 CCNG2 SAMD11 TARS1 TIMP2 SSU72 PCSK1 PKP2 ABCG1 ASB3 RORA SOCS2 IDS CHN1 GADD45A LRRN3 VTI1B RGPD6 SELENOW PTPN3 MPZL3 NUS1 PATL1 STK24 PRDX5 TUBA1C SHOC2 PKNOX1 ABR KDELR1 CADPS TVP23B FGFR1OP2 CASR UBXN1 ST6GAL1 ST13 NAA30 UBC FAM222B SMAP1 SAR1A WFS1 RPS25 PAIP2B BLOC1S2 RHBDD2 OLFM1 NBPF12 CCDC86 SORL1 TMEM144 MKNK2 PDXK GJD2 IL6ST ID3 LRRC58 TWSG1 KIAA0408 RPS21 MKRN2 EIF3M FEM1B BICD2 POLR2J3 SYVN1 TRMT112 SIL1 SLC25A3 PDZD8 CCT3 MOSMO TRIM37 FXYD2 SH3GL2 TCEA1 BRI3 GSTO1 NSF CCNG1 TMEM37 RPL24 USP22 MATR3 PLCL2 AACS MAL2 GRIP2 ALOX5 TMOD2 GOLPH3L PDLIM1 AGT ZNF853 RPL41 ZBED11 LSAMP OXR1 MRPL50 RPS27A RALGDS CALM1 NECTIN3 NEUROD1 FOXO3 RAB29 NR1D2 KLHL42 RDX EXPH5 ARPP19 CLTC GOLGA7 GDI2 ARF6 RNF103 ZNF385D NIPAL3 PAIP2 KLHL28 SNX3 GPX3 TLK1 CDH2 KLHL2 TLE1 KREMEN1 TMEM33 STRN3 FMN2 RPS3 ALCAM XPC RPL27A PAN2 DLG5 LYRM7 VRK3 DHCR7 JAZF1 NGRN NIN NFE2L2 HILPDA TTC3 TNFRSF21 SLC44A1 ERO1B GAD2 MDH2 YWHAG PTPRN PELI1 LRPPRC LRRC8B RPL9 MEIS2 SEC61B TOB1 SLC7A8 CDV3 FAM76A FKBP4 RDH14 ATP5MC3 YIPF1 RIOX2 BHLHE40 ELMO2 ZNF286A SEC61A1 DLG2 PALM2AKAP2 OPRD1 SOCS7 GREM1 RAB3IP SURF2 CBX4 NEXMIF THRAP3 MAP3K2 ARL8B VPS13C SOBP MEF2D IAPP RANBP6 MAN1C1 CHURC1 TTR PCDH7 NARS1 UBR2 UGDH SPRYD3 CREBRF ATP1B1 MT2A MRNIP MCMBP PPL ARID5B ABHD10 FAM234B SLAIN2 C22orf42 TSTD2 SNX10 TTC22 STAT3 AKR1A1 BMF ALDOA ANO5 TOMM7 SPEG PABPC4 SRGAP2 PERP TBC1D4 VPS35 ABCC8 TCAF1 ANKRD11 USP1 TMED7 TMEM150C GOLM2 MT1X NFIC VMA21 ZBED3 APMAP IL13RA1 PPP2CB TAGLN2 ATRX NECAB1 TMEM179 FICD SYF2 PSMD7 TPR ENDOD1 WASHC2C ATF6 PARD3 PPP2R5A KLHL21 ZCCHC14 MAP1LC3B RPS13 PI4KA COPS2 WLS MT-CO2 CXADR MAPRE1 CLINT1 PRG4 PIM3 RHOXF2 PRR15L HSP90B1 ZBTB20 TCF7L2 GOLGB1 DDI2 RCBTB2 SELENOS TOX4 MIF RANBP2 RPL23 RPLP1 NR0B1 RPH3AL PARVB CLK1 PAPSS2 SLC2A1 RNF6 CSNK1A1 AIDA INS-IGF2 MT-CYB SPCS3 PCYOX1 RAPGEF1 KATNAL1 DAD1 NALF1 RBBP8 ARG2 PPP1CB TRIM8 CCT4 FNIP1 PTPN4 ZNF518B VOPP1 NRDC DICER1 ACP3 WSB2 MT-CO1 STMP1 MCC SPIRE1 SRD5A1 RASGRP1 SLC39A9 SKIL SHOX PEX5L TUBA1A CXXC4 ATF1 FFAR4 RPL23A PCGF5 JAK1 NUDT19 VAPB C2CD4B RTCA SLC6A6 PIP4P2 APOBEC2 ARB2A PRKCA GAPDH CD200 HPN PON3 PSMC1 RPS15A EEF2 RNF13 PGRMC1 RPL13A PPM1E CERK ULK1 STXBP1 HERC2 ATF3 PPDPF MARK1 RAB11FIP1 SEC23B ADAR HS6ST1 LANCL1 TMEM181 RPS17 SIAH1 HSPE1 RAP1GAP2 ZDHHC2 EXOSC6 SUSD6 TBCC SYBU H3-3B SOX4 SCD5 DDX3X KCMF1 EMP2 NF2 RGS16 SPINT2 SLC25A34 AFF4 CBR1 PIK3C2A ITPRIPL2 ATP6V1G1 TLE5 ZNF292 CD9 OAZ1 TUBB TRIM9 KDM3A RPL6 ZCRB1 CCDC28A PLEKHM3 KDSR PGRMC2 LRRC42 SMU1 RPS23 GPSM1 MARF1 KIF13A ESR1 RTL6 TRIB3 ERP44 NSG1 CTBP2 MYDGF SERBP1 LONP2 PEPD FOCAD TXLNA MYO3A TMED3 CLDN12 EXOC5 TFF3 IFIT1 RPS27 CTSB SH3BGRL2 MOB1B RPL32 ATP6V1A GRSF1 G3BP2 SOD2 LAPTM4A SMIM29 CMPK1 EIF2S3 AKAP11 GFOD1 CKB ATP1B3 GDAP1 RPL12 GLIS2 SHISAL2B MAGED1 SF3B5 BHLHE41 CPD PRRC2B ZNF121 NAA50 TGFBR1 DDIT3 NLRP1 RBFOX2 MSI2 HSD17B12 TNRC6B CYB5R1 AHCYL1 MT-ND1 EIF3A RPL27 RPL8 TMEM59 TAX1BP1 VPS37A HSPD1 SLC39A14 FAT1 UHMK1 STT3A FFAR1 NPY EPB41L4A MYLIP GNAQ TM9SF2 CANX MT1E HSP90AA1 REPS1 SCG3 CDCP1 MBD2 SVIP TAF3 TMTC3 FAM8A1 ANKRD36B ACVR1C SEC11C EIF2A RAB31 CASC3 MEGF9 RPS5 DCBLD1 GLT8D2 NAV2 WARS1 ANKRD6 EHBP1 TBL1XR1 KIF5B TTC7B PER3 C2CD4A PHACTR2 ACAT1 ALKBH5 NSA2 PRPF19 JMJD1C CHST9 ERRFI1 PFN2 HSPA8 ALDOC ATG2B GCC2 ACVR1B FANCF RPS4Y1 TRIM2 WIPF3 KRTCAP2 KIDINS220 FYN UCHL1 DDX3Y TIPRL KPNA3 TPRG1L ZNRF2 TUBB2B SLC25A36 TUBA4A SETD7 KCNK16 SCD ADGRG1 DHRS2 MAP2 FAM171B VEGFA ST3GAL5 UNC80 CENPC WDR17 KLF7 KPNA6 EEF1G RPL17-C18orf32 TAOK1 ZFAND6 NCKAP1 MPHOSPH8 COPS4 MZT2B PITHD1 KIF1A TTC39C BCL9 CSNK2A2 KPNA4 WASF3 NOL7 MTPN IMP3 PHF1 IGF1R ITPR2 PLEKHM2 TMEM64 ASNS CDK14 EIF4B HDAC9 RPS28 CLCN4 RNF168 MTCL3 MTURN SOD1 KLHL12 SOWAHC CACYBP FOXJ3 SEC31A ACADSB ABHD15 PNPO FTL ELMO1 TOR1AIP2 CDKN1C SDC2 VAT1 PTPRJ COPRS HSPA1B EIF4EBP1 SLK GNAO1 HSPA5 EDEM3 CDC42BPA TAGLN3 KIF5C ABCA5 SLC16A9 ANKRD40 GID8 CNBP UBE2B SLC25A5 FAM222A TPM3 OTULINL PSMC6 RSU1 ZNF451 ANAPC16 CCT6A SYT16 RASA4B EPRS1 FBXO3 RNF38 FXYD6-FXYD2 TFCP2L1 FBXO30 SIX3 DNPEP IL20RA PURB ATRNL1 MAPRE2 PRSS23 MAFB NBEA SYT13 RDH11 NHERF1 RPS4X MTMR2 HLA-E HLTF SLC7A5 PTPRN2 UBQLN1 SURF4 WSCD2 CLDN7 BTG3 PPP6R3 RPL36A RPL14 OSGIN2 HABP4 NDRG4 EFR3B RAP2C JUND SYNGR4 EPB41L1 DHX32 DSP GABBR2 FKBP2 ASPH BCAT2 PTPN11 LRRC4C LAMP2 NME7 DOCK10 IGF2 FAU OLA1 COXFA4 RBBP4 RPL36 RGL1 ARFGEF2 PAFAH1B1 ISOC1 ID4 HMGN2 SUSD4 ROBO1 NEBL STRBP NOC2L DCUN1D4 TMEM106B COBLL1 KAT2B APPL2 LRRC75A PAX6 GLIS3 RAB1A WNT4 COX7A2L GTF3C1 RPA1 ANXA2 DBI BROX RPL34 NTNG1 APPL1 SREBF1 PHC2 WDR33 CAPN2 TERF2IP EIF4H AFF1 RPL7A PAM ABCA3 PPP2R5C SGIP1 CEBPG EMC4 RAD23B COX4I1 SST NMRK1 RAD50 HLF DDOST EIF3C EIF3D CACNA1H YWHAQ DAZAP2 RPL19 KLHL24 THBD NANOS1 EEF1B2 RPL10 RAB6A SPOPL FAM13A PCM1 CFC1B GPRASP3 PPP1R2 DAAM1 SALL2 PTPN1 DIP2C PDE8B BEST1 MIER1 ACTG1 TMEM245 TPD52 ASAP1 GRIA4 RPL13 PIKFYVE AGTPBP1 TNPO1 SEMA5A CNOT9 PARM1 PCLO DKC1 ATF4 HACD3 MADD CADM1 ATG10 CCSER2 CHGA C19orf25 TSHZ3 TSPYL5 ZNF503 UBE2H BNIP3L RASGEF1B SYNM SEMA6D CCPG1 ATP6V0E1 DEPP1 AARS1 HECTD1 SRPRB MXI1 PDIA4 SH3BGRL CISD2 SLC26A2 PSMD11 MLLT11 SLCO1A2 THAP5 CD99 LUC7L2 GRAMD1A REPIN1 STMN2 RPL11 PPIB ERICH5 KCNH2 C1QL1 RRAGD SCN1B APC UBE4A TOM1L1 NAA20 NR1D1 ATP6AP1 VPS11 CHD4 HSPH1 DNAJA2 FGD4 PPM1A ADH5 DSTYK FXR1 SET GYG1 FGF14 RPL28 PRDX3 DDIT4 CMTM6 RPL36AL EIF3H PPP1R1A RPL3 HDLBP TKT TOMM34 OCIAD2 TRAPPC2 ROBO2 RBP4 RDH10 TOGARAM1 BEX3 SMCO4 ARL4C CACNA1D RAB10 ARF4 FBXO7 RRAGC TBC1D5 SEC61G GNG4 PRDM4 HM13 PITPNC1 ME1 TMEM65 PTAR1 SGMS2 RAB11FIP5 NQO1 PSD3 ALDH1A1 AXL SLC3A2 PTPRK SYT7 ITGB1 TMEM38B ARL6IP5 BACE2 DARS1 RAB39B RPL18A MAST3 CBX1 SEC63 TNS3 NUDT9 TBPL1 CYP4V2 PSMD1 SEMA4D ABHD2 PLEKHB2 MCUB PLPP5 MAT2A PLCH2 KIF21A OPTN CDH6 SIM1 INSIG1 ATP6V0E2 ZBTB38 SGCB CARMIL1 MAST4 PDIA3 RAB5A SEZ6L NCOA4 SNX29 MYO1D NIBAN2 EMC2 KLHDC8A ROR1 CNKSR2 MAP1A NAP1L1 STBD1 MDH1 SCG2 TMEM41B GOLGA4 NFIL3 PDE4DIP ARID1B DDX21 ANP32E CYP2U1 RORB ARLN SLC43A2 PRICKLE1 ICE1 UTRN ADSS2 MTUS2 ZFHX3 NABP1 PALS1 CD24 FBXO17 NUCKS1 TAF9 MT-ND6 ATG3 KPNA1 ADAMTS2 S100A6 PHYH TTLL7 GNAS ATP2A3 PTBP3 MANF YWHAZ GCGR RPL17 PIAS1 CSTB ANKMY2 SQSTM1 HIPK2 AKT3 CYP27A1 CPEB4 NFIA PURA ZHX3 ZC3H6 LIPH TGFBR3 ILRUN MPP1 BMI1 B3GNT7 LDLRAP1 ARL4D MXRA7 SEL1L HINT1 HSPA9 ATP6V1E1 LSM12 EEF1A2 EIF3E WAC MARCHF6 NPM1 ZFAND5 ZNF746 PLAGL1 PTEN G6PC2 ERLIN1 RPL21 EFNA5 ADM MT1F COX15 DYNC1I2 PRUNE2 SGPP1 SIX2 MRPL34 C1orf116 CDC5L ZNF483 ARMC10 ACSL3 DYNLT3 SMAD7 KCTD6 ZKSCAN1 STX3 NDRG1 ONECUT2 GEM GPAT4 SPIN1 ABRACL GSN MBP ENO1 UNC5B TMCC3 RAB33B MTSS1 TECR VAT1L RO60 SEC62 TMEM87A RASA4 NT5DC1 ZFP36L2 GNPDA1 TUBA1B SEMA6A BNIP3 CDR2 SYT11 CHL1 TANC2 IFNGR1 ITPK1 ELAVL4 HELB CFAP97 TRAM1 TSPAN1 SMIM26 TNFRSF1A GDE1 PSMB4 PAK3 NKX2-2 CEBPB HS6ST3 TMED10 SEC22B DNAJB9 MT-ND4L CNIH2 VPS37C CBFB NAPA SPAG9 HIVEP2 PLOD2 TNS1 HERPUD1 LAPTM4B OSBPL8 CCNY STX1A SCG5 HNRNPA1 AOPEP MAFG WASL MLXIPL TOMM20 CBX6 RGPD5 RPS12 GOLGA8A NR3C1 ISCU USP14 MTHFD2 DYNC1H1 YBX1 RPS16 MCTP2 EAF1 PFKFB2 MORF4L2 TSHZ1 TMEM109 HSP90AB1 RPL31 ZNF697 EIF4A2 P4HB TSPYL1 SEPTIN3 PCMTD1 TERF2 BTBD8 UBQLN2 RPSA LRIG1 SBNO1 COMMD10 BBX ANXA5 SSR3 PSIP1 HECA CLIP1 KTN1 MAN1A2 ELOVL5 TMBIM4 ACTB NUDT21 MT-ND4 BOD1L1 CHCHD2 CLTRN MT-ND2 CLCN3 SELENOF GLOD4 CC2D1B GALNT10 PPM1L PEMT RPS9 MT-ND5 PFDN5 ANP32B BCAS2 PSAT1 POR DHRS7 TMEM126B GRK3 RCBTB1 KDM7A VKORC1 GTPBP2 SSR1 H3-3A MTMR6 RC3H2 SLC25A6 RAB22A FBXO8 NFE2L1 WHAMM PSAP ATP2C1 NUDT3 SAYSD1 CPE COX20 CPNE4 FOXN3 RIN2 PPP2R2C SLC29A1 DNAJC1 VWDE ETNK1 SRGAP2B ZNF165 TEF ITPR3 DIAPH1 NLK MRAP2 PPM1H ARL1 RPS10-NUDT3 NMNAT2 BFAR RABGAP1L SERINC1 DNM3 MRPS18B RNF157 ARRDC3 RHEB WBP11 TCAF2 COPS7A SPTBN1 PIR ZMAT3 H2AZ1 CHORDC1 RASSF6 ZNF91 RPL15 SNRPN ZNF395 NONO SNX27 KPNA5 CSDE1 C21orf91 EXOC1 FKBP1A AMACR CABP7 IGBP1 VGF TNIK CAMLG CTDSP2 DNAJC12 CCNI MT-ATP6 UBE2D3 RB1CC1 DNAI4 LTN1 VWA5A RPS8 SRGAP2C PRKACB DNAH5 ADCYAP1 TSPAN13 PTDSS1 TMEM132A RPN2 ZNF652 PRMT2 ITGAV PJA2 CIRBP BTG1 MTR RPL29 DLGAP4 PON2 SCARB2 PPID RC3H1 AKAP17A CCDC6 SDC4 TBC1D22A BAG4 NDUFB9 CTSD SESTD1 KIF5A RUNX1T1 TBC1D15 RPL30 TESPA1 XBP1 EDEM1 EPHX1 YIPF5 ARHGAP18 FADS2 LTAP1 LARP1 SBDS ENO2 XPOT RASGRF1 TXNL1 MTDH TULP4 CAPZA1 ATL3 HPS4 SYNJ2BP NOP53 PGAM1 PDE3A RPS19 ALG2 VEGFB CYYR1 IL6R TMOD1 RABGGTB CBX7 HHATL DGKB PDLIM5 OSTC RRAGA RLIM TFRC SFTPA1 YME1L1 TPP1 PSMB1 SCGB2A1 HOOK1 BTF3L4 SLC2A13 PKIB DDX5 FNIP2 GREM2 LNPK NACA CTNNA1 NAALADL2 CFAP36 IGSF1 SPECC1L CDK6 EXOC2 NCOR2 SLX4IP RASD1 CAMK2N1 TPI1 EBAG9 LMO2 USP9X ARCN1 LONRF2 PGBD5 ZNF516 KLF10 VDAC1 LYRM2 TRA2A IRAK1 HNRNPA2B1 IQSEC1 ROCK1 USP12 SUPT16H EPAS1 PIPOX ASB9 CNRIP1 CIB1 HADH HSPA1A MT-ATP8 GPM6A SARAF PSMB7 RPS24 TMEM209 C2orf69 CTSV SLC7A2 COX7C KAT6B IQGAP1 RXRG EEF1D ANKRD12 SUMO3 STXBP5 TSC22D1 CLTA RNF2

Column: 12276_2026_1826_MOESM12_ESM.xlsx-Delta-gene_name
Genes (628): MT-CO2 HLA-B HEPACAM2 SNAP25 SLC9A9 PHB1 ISL1 PRSS23 COPG2 TPPP3 CPB1 GCH1 EYA4 PNMA8C NPIPB4 PDLIM4 RTN4 RGS9 GSTP1 EIF4A2 OCIAD2 FLRT1 VPS36 TSHZ2 SLC8A1 PROCR LRRC8B MTPN MEIS2 RPL12 MAST4 EID1 DNAJB1 SLC7A8 PLAC8 ESR2 C14orf132 TCF4 SYT1 SELENOW TCEAL8 THSD7A ATP6V1A ANO5 ANXA5 CBFB TRAM1 TMSB4X FKBP5 CENPO PLS3 IAPP SLC25A5 ABCC9 ABCC5 SCGN LRATD2 ADGRL2 ICA1L PROX1 ARRDC3 PTPRM PRKCD NPHP1 ELAVL4 ECEL1 MYO10 RPS23 JUN H3-3B HERPUD1 APOL6 CDHR3 STXBP5L RPL14 NUPR1 BUB3 SSTR1 SLC38A1 QDPR VLDLR AMOTL1 LRRC42 RPS28 NDRG4 HNRNPA3 CNGA3 RHOC CD24 CDO1 PCSK2 PARVB ABHD16A MARCHF3 LMO3 TMEM144 LMO2 IER3 CANX DMD AHCYL1 RPL4 S100A10 SERINC1 PEG10 GNG12 KCNK16 NUDT4 CD81 PHACTR1 RPS15A TCF7L2 TMEM45A FGFR1 APBB1 LEPROT KIAA1217 FBXO38 SDC2 OSTC SLC2A13 AMIGO2 NR3C1 TMEM150C RPL23 RPL38 MANF GAS2 KRT40 TUBB CXADR SEMA3E FLNB TSR3 RPL13A MRAP2 RPL5 S100A6 CLU TENM3 MIDEAS DHRS7 DCX BAMBI GLT8D2 HSPH1 TSPYL1 KCTD12 NRP1 TJP2 SCN9A BLOC1S6 IER2 NBEAL1 PRG4 ZFP36 RPL7 PDE11A SLC3A2 VOPP1 MTUS1 SEC11C ATF4 ST6GAL1 PCDH9 RPL36AL ERBB4 NPHP4 ENTPD3 SPTBN1 APLP2 CD63 TBCC TNFRSF12A AHR P2RY1 ASS1 TPD52 MGAT4A SLC7A5 PTMA TXNRD1 MTHFD2 GABRB3 NSG1 ATP6V1E1 C16orf54 SPATS2L IGSF1 MT-ND4 BFAR TMX4 DUSP10 MAP2 MDK CASR MAP9 FAM3C PON2 ABCC8 DHRS2 WLS CSDE1 ATP2A3 SH3BGRL3 SNX18 PPP1R1A EEIG1 CALB1 WBP2 PAK3 RPS27A AMPH BAALC EPAS1 TGFBR3 RPL39 NIPAL2 SLC4A4 MSN BAIAP2 PLEKHB1 GPX2 HAP1 TNFAIP2 B2M PEPD IDS TMED6 EYS PLXNA2 TMOD2 SFT2D2 TBC1D24 ST8SIA4 BHLHE41 GPAT4 CHGA GPM6A GPC6 PCSK6 TIMP2 SORL1 MLPH OTULINL H2AJ GRIN2A VIM SIM1 RADX ZFHX3 SEMA4D RORB NTNG1 CADPS FICD SRPRA ZNF292 RBP1 UNC5D DNAJB9 PELI1 VWA5A SOX4 AKAP12 EFR3B MSL3 ARHGEF3 SCAF4 B4GALT2 RPS4X LAMA1 ERRFI1 C1QL1 EEF1A1 RPL26 BRI3 TMEM200A CNN3 TMEM176A USH1C NCAM1 EFCAB13 NIPAL3 NPIPB5 DYNLL1 LY6H CHGB PHACTR2 FGF23 MAOB ARHGEF6 GAD2 ABHD2 FOS LRP5 SAMD5 SETBP1 CALD1 TENM2 FKBP2 PON3 MEIS1 KCNJ2 VMP1 DNAJC3 DHCR24 EXD2 JMJD1C ST6GALNAC5 TMOD1 GJD2 BAIAP3 FNDC3B LCORL HPGD ERICH3 TASP1 HHEX RPL3 RPS14 UCP2 RGS17 PIPOX GABRG2 LRCH2 SSR2 DDR2 NDUFB4 CFAP36 RPL34 LONRF2 RPL15 PDIA6 ACVR1B NEXMIF SVOP EXOC6 INPP5F LDHA TSTD2 SCD5 CARD11 WASF3 PTP4A2 MLEC DDIT3 MAL2 FAM171B VAT1L CDC50A HTATSF1 BEX1 MORC4 LDLRAD4 DGKB TRIM2 IRF1 INS POR ANK3 HSPA5 SLC30A8 HNRNPA1 ADCY2 FAT1 FXYD6 RPS12 DHX8 RXRG GATA6 RPS6KA5 CA8 PKDCC HADH PMEPA1 RALYL DLG2 MCC EIF3E SLCO3A1 PDX1 SLITRK6 RAB31 HMGCLL1 ST3GAL1 CADM1 HSPA1A EFHC2 NLRP1 FAM3B CD9 FOSB ASAH2B GPX4 KCNIP1 RPS20 BHLHE40 HECA DAD1 KRT10 HSPB1 RPL27A BMP5 SARAF SVIP EHF SMOC1 ALCAM IFIT1 CACNA2D1 MDFIC DPY19L3 MS4A8 KCNJ8 LIMS1 PRKACB FAR1 SKP2 ABI3BP RPS6 BCHE RAB3D MAP1B ARHGAP18 LEPR RPL24 ATRX CD72 RPL10 NOL4 AQP3 UCHL1 CBLN4 MRNIP RPL32 STMN1 ZFAND6 UQCC2 MT-CO1 CRELD2 SPAG16 RASSF6 FANCF HID1 BTG2 PSG5 MAT2A SYT4 ENO1 GHITM NUAK1 TAGLN2 TFPI TM4SF4 SVIL FGF14 DMRTA1 PRDX3 NR5A2 MT-ND1 KCNH2 ASXL3 CEP57 SHISAL2B BEX4 CDC5L TPR RPS27 SYT16 PREPL PCK1 KCNE4 PBXIP1 FNDC3A EDN3 ODC1 RPS13 ETV1 DPYSL3 MTURN ATCAY UBE2QL1 GRAMD1C YPEL2 MBNL2 UNC5B ITPR3 HNRNPA2B1 COQ10A HDAC9 F5 TNFRSF21 SLC6A17 LRFN5 MT2A DUSP6 FMN2 CACNA1A ARF5 KCTD8 SPCS3 CEP70 RANBP2 TMEM130 SLC17A6 PRXL2A PTPRN SOX9 TUBB2A ATP1B1 KCNT2 RPS3A CNIH2 MEST ID2 NPTX2 COXFA4L3 FRZB SPATA17 OPRD1 CALY FAM177B XBP1 ANK1 NUDT9 MUC13 ABLIM1 KLF10 SYNE2 RPL18A ZBTB20 SOD2 NEDD4 SST SPTSSB SERPINA1 TCEAL6 OGDHL NR4A1 ARFGEF3 RPL19 SIPA1L2 PCF11 MPZL3 PAIP2B SYT13 PTPRK FHOD3 ASNS CDCP1 ACSL1 PCSK1 HSP90B1 ATP6V1D PAPPA2 ALDH2 TMEM176B DIRAS3 GABRA1 MT-CO3 DUSP26 DDIT4 EGR4 TBC1D1 TMBIM4 C22orf42 RGL1 TOM1L2 MMS22L CPD HSPD1 PKIB RGS2 RBP4 EGR1 FABP5 RABGAP1L GCNT3 APOL2 HMGN2 MT-ATP6 TRMT9B CHCHD2 PCP4 EIF1 REV3L RHOQ MAFB GPX3 BTG3 MT-CYB ALDH5A1 CABP7 SCN1B NCAPH2 SLC38A2 SSR1 CDK14 HPN PSIP1 TMED8 EEF1B2 PFN2 KRT18 NCOA7 FFAR4 GHSR ERV3-1 MT-ND2 APOBEC2 TMEM37 PCLO NECTIN3 PCDHA4 FXYD2 SQSTM1 RHOBTB3 NNMT SELENOF DEMA1 SLC5A8 EMC10 KIAA0319L CDK2AP2 KIAA1328 TRPM3 PDK4
